Paper: PMC12316906 (part 1 of 3)
Gene lists read by software from the paper's tables and supplementary files (Rummagene). Names were converted to human gene symbols, whatever the organism studied; row order is not kept.

Column: 41467_2025_62187_MOESM3_ESM.xlsx-Down_in_22q_Patient_Neurons-Gene
Genes (131): ACOT7, ARNT2, ARVCF, ASIC1, ATP9A, BLCAP, BRINP3, C1QTNF4, C22orf39, C22orf42, C2orf72, CABLES2, CACNB3, CACNG4, CAMK1, CAMSAP3, CASKIN1, CCDC184, CCNA1, CD99L2, CDH20, CHGA, CHODL, CLTCL1, COL26A1, COMT, COMTD1, CPNE6, CRKL, CSPG5, DCHS1, DENND6B, DGCR2, DGCR6L, DGCR8, DOK3, DPF1, DPYSL3, DPYSL4, DPYSL5, DUSP26, ENDOG, EPB41L1, ESS2, FAAH, FGD3, GNG8, GPC2, GPR45, GRM3, HCN4, HIRA, HMGB3, ISLR2, KCNQ2, KIF21B, KIRREL3, KLHL1, KLHL22, LANCL2, LHFPL4, LRFN4, LRWD1, LY6H, LZTR1, MACROH2A2, MAP6, MAPT, ME3, MED15, MMP17, MMP24, MRAS, MRPL40, NDST1, NECAB2, NECTIN1, NEURL1, PAK6, PALM, PCDH8, PCSK1N, PDZD4, PHF24, PI4KA, PLCB2, PLPPR3, PPP1R16B, PTPN5, RADIL, RAP1GAP, RASD1, RFTN1, RPS6KA2, RTN4R, SARM1, SCGN, SDC3, SEMA4F, SEMA6C, SERF1B, SLC25A1, SLC4A3, SLC7A4, SLC8A2, SMIM10L2B, SMPD3, SNAP29, SPRN, STMN3, STMN4, SVOP, SYP, SYT5, TACR1, TANGO2, TBCD, TMEM121, TMEM240, TMEM266, TRAPPC14, TUBA1A, TUBB2A, TUBB4A, TXNRD2, WNK2, ZDHHC14, ZDHHC8, ZNF425, ZNF74, ZSWIM5

Column: 41467_2025_62187_MOESM3_ESM.xlsx-Down_in_22q_Patient_Neurons-GeneID
Genes (130): ACOT7, ARNT2, ARVCF, ASIC1, ATP9A, BLCAP, BRINP3, C1QTNF4, C22orf39, C22orf42, C2orf72, CABLES2, CACNB3, CACNG4, CAMK1, CAMSAP3, CASKIN1, CCDC184, CCNA1, CD99L2, CDH20, CHGA, CHODL, CLTCL1, COL26A1, COMT, COMTD1, CPNE6, CRKL, CSPG5, DCHS1, DENND6B, DGCR2, DGCR6L, DGCR8, DOK3, DPF1, DPYSL3, DPYSL4, DPYSL5, DUSP26, ENDOG, EPB41L1, ESS2, FAAH, FGD3, GNG8, GPC2, GPR45, GRM3, HCN4, HIRA, HMGB3, ISLR2, KCNQ2, KIF21B, KIRREL3, KLHL1, KLHL22, LANCL2, LHFPL4, LRFN4, LRWD1, LY6H, LZTR1, MACROH2A2, MAP6, MAPT, ME3, MED15, MMP17, MMP24, MRAS, MRPL40, NDST1, NECAB2, NECTIN1, NEURL1, PALM, PCDH8, PCSK1N, PDZD4, PHF24, PI4KA, PLCB2, PLPPR3, PPP1R16B, PTPN5, RADIL, RAP1GAP, RASD1, RFTN1, RPS6KA2, RTN4R, SARM1, SCGN, SDC3, SEMA4F, SEMA6C, SERF1B, SLC25A1, SLC4A3, SLC7A4, SLC8A2, SMIM10L2B, SMPD3, SNAP29, SPRN, STMN3, STMN4, SVOP, SYP, SYT5, TACR1, TANGO2, TBCD, TMEM121, TMEM240, TMEM266, TRAPPC14, TUBA1A, TUBB2A, TUBB4A, TXNRD2, WNK2, ZDHHC14, ZDHHC8, ZNF425, ZNF74, ZSWIM5

Column: 41467_2025_62187_MOESM3_ESM.xlsx-Up_in_22q_Patient_Neurons-Gene
Genes (88): AIF1, ANKHD1, B3GNT9, BET1, BHLHE41, BMP4, BORA, BTN2A2, C9orf72, CAST, CCDC181, CDKN2B, CNTN4, CTNNAL1, CTSV, CYB5R2, DAB2, DDX60L, DKK2, DQX1, DSP, EAF2, EEF1AKMT3, ENPP1, FAM114A1, GADD45A, GOLGA4, GOLIM4, GOLT1B, GORAB, GXYLT1, INSIG2, JRKL, KCNK1, KDELR3, LMAN1, LYSMD3, LZTFL1, MAN2A1, MNS1, MYCBP, MYH7B, MYL3, NEK11, PARP4, PDCD4, PDLIM3, PGM3, PLAG1, PLBD1, PPIC, RAB3GAP2, RO60, RPS27L, RREB1, RRM2B, SCAF11, SCPEP1, SEPTIN2, SGMS2, SLC15A2, SLC39A12, SLC6A20, SLFN13, SPAG17, SPATA17, SPATA18, STARD4, TEX30, TGDS, TLCD2, TMEM243, TMEM263, TMEM38B, TMEM41B, TMEM50B, TMF1, TRAM1, TRIM22, TRIM56, UFL1, USO1, WNT1, WRN, YES1, ZFP36, ZNF502, ZNF829

Column: 41467_2025_62187_MOESM3_ESM.xlsx-Up_in_22q_Patient_Neurons-GeneID
Genes (87): AIF1, ANKHD1, B3GNT9, BET1, BHLHE41, BMP4, BORA, BTN2A2, C9orf72, CCDC181, CDKN2B, CNTN4, CTNNAL1, CTSV, CYB5R2, DAB2, DDX60L, DKK2, DQX1, DSP, EAF2, EEF1AKMT3, ENPP1, FAM114A1, GADD45A, GOLGA4, GOLIM4, GOLT1B, GORAB, GXYLT1, INSIG2, JRKL, KCNK1, KDELR3, LMAN1, LYSMD3, LZTFL1, MAN2A1, MNS1, MYCBP, MYH7B, MYL3, NEK11, PARP4, PDCD4, PDLIM3, PGM3, PLAG1, PLBD1, PPIC, RAB3GAP2, RO60, RPS27L, RREB1, RRM2B, SCAF11, SCPEP1, SEPTIN2, SGMS2, SLC15A2, SLC39A12, SLC6A20, SLFN13, SPAG17, SPATA17, SPATA18, STARD4, TEX30, TGDS, TLCD2, TMEM243, TMEM263, TMEM38B, TMEM41B, TMEM50B, TMF1, TRAM1, TRIM22, TRIM56, UFL1, USO1, WNT1, WRN, YES1, ZFP36, ZNF502, ZNF829

Column: 41467_2025_62187_MOESM4_ESM.xlsx-cyc-RG-Up_in_patient
Genes (150): ACAT2, AFDN, AIG1, AMBN, ARL17A, ASPM, ATAD5, AURKA, AUTS2, B3GAT2, B9D2, BAZ1A, BSG, C21orf58, CACYBP, CADM1, CCAR1, CCAR2, CCND2, CCNF, CDC20, CDCA2, CENPE, CKAP2, CKB, CNTN4, CRYBB2, CTSC, CYB5A, DDX39A, DDX3Y, DNMT1, EFNB2, EIF4A1, EIF5A, EMC4, EMX1, EPHA6, EXOG, EXOSC7, FAAH, FDFT1, FGFR3, FOXG1, FSTL5, GAS1, GAS2L3, GLCE, GNAS, GOLGA8B, GPATCH2L, GPC1, GSE1, GTSE1, H1-0, H1-1, H1-3, H1-5, H2AX, H2AZ1, HES4, HES5, HES6, HMGA2, HMGCS1, HMGN2, HNRNPH3, IFI44, KIF15, KIF18B, KIF20A, KIFC1, KMT5A, LBR, LDLR, LHX2, MEIS2, MIS18BP1, MPDZ, MPHOSPH9, NCAM1, NCAPH, NDC80, NFIB, NGDN, NR2F1, NRARP, NSD2, NSMCE1, PDE10A, PEG3, PHF14, PHGDH, PIF1, PIMREG, PKIB, PLCH1, POLD2, POLDIP3, POU3F1, POU3F4, PRKDC, PSMG3, PUM2, RASGRP1, RPL13, RPL18A, RPL29, RPL34, RPL9, RPS11, RPS20, RPS4Y1, RPS6, RSF1, SAPCD2, SEMA5A, SFPQ, SFRP1, SGO2, SLCO5A1, SMC4, SNRPB, SOX3, SRGAP2B, SRRM1, SRSF2, SRSF7, SYNE2, TCERG1, TCF3, THY1, TMEM138, TOP2A, TRIM59, TSPAN18, TSPAN6, TUBA1C, UTY, VIM, WDPCP, XRRA1, ZFAND5, ZNF300, ZNF528, ZNF667, ZNF677, ZNF721, ZNF736, ZNF83

Column: 41467_2025_62187_MOESM4_ESM.xlsx-cyc-RG-Down_in_patient
Genes (94): ADGRG1, AKAP12, ANXA2, AP1S2, ATP6AP2, BCAN, BNIP3, CD63, CD99, CD99L2, CDC42, CDKN1A, CHMP4B, CLDND1, CLU, COL2A1, COMT, CTSL, DDIT4, DGCR2, DGCR8, EFNB1, EMX2, EPHX1, FABP7, FAM162A, FAM184B, FAM219A, FBXO32, GAP43, GP1BB, GPM6B, GRIPAP1, HOPX, HSD17B7, HSPA1A, IER2, ITM2C, KIF1A, KLHL22, LDHA, LIFR, LIMA1, LY6H, LZTR1, MAP1LC3A, MAP4, MBTPS1, MED15, MRPL40, MT-CO2, NARS1, NFXL1, NME3, NNAT, NUCB2, P4HA1, PAK3, PCDH11X, PEG10, PLAT, PON2, POU3F2, PRDX4, PTN, RAB3GAP2, RANBP1, RTL10, RTN4R, SAT1, SEC62, SELENOS, SHC3, SIRAL2, SLC1A3, SLC25A1, SLC2A3, SLC8A1, SNCG, SOX6, STMN4, SYAP1, TAGLN2, TCEA1, TCIM, THAP7, TMEM121, UFD1, VEGFA, ZMAT3, ZNF37A, ZNF681, ZNF730, ZNF738

Column: 41467_2025_62187_MOESM4_ESM.xlsx-Early-RG-Up_in_patient
Genes (445): AASS, ACAT2, ACTB, ACTG1, ACTR3B, ADH5, ADNP, AFDN, AGO1, AGO3, AMBN, AMH, ANGPTL1, ANKRD26, ANKRD29, ANKRD36C, ANP32A, ARFGAP2, ARGLU1, ARHGAP21, ARID1B, ARL6IP5, ARX, ATAD5, ATP1B3, ATRX, ATXN7, AUTS2, B3GAT2, BASP1, BAZ1A, BCL11A, BOD1L1, BORCS7, BPTF, BRD1, BST2, BTBD17, C21orf58, CACYBP, CADM1, CADM4, CALD1, CAT, CCDC14, CCDC152, CCND1, CCND2, CCNY, CCT5, CD177, CD47, CDCA7, CDCA7L, CDH23, CDH4, CDIN1, CDON, CENPV, CEP78, CEP85L, CHEK1, CHML, CHST10, CHST2, CKB, CNTFR, CNTLN, CNTN4, COL4A2, COL9A1, COL9A3, CPE, CRB2, CREB5, CRHR2, CSAD, CTPS1, CTSC, DACH1, DBN1, DCTPP1, DDHD1, DDX17, DDX5, DEGS1, DEK, DHCR24, DOK5, DPP7, DYRK2, E2F1, EFNB2, EIF4A1, EIF4EBP1, EMC10, EML1, EMX1, ENO1, ENTPD2, EPHA6, ESR2, EXOG, EXOSC8, EZH2, F2R, FABP5, FADS1, FAM171A2, FBLN1, FDFT1, FDPS, FGFBP3, FGFR3, FHOD3, FJX1, FOXG1, FOXP1, FSIP2, FSTL5, FUS, FXYD6, FZD2, G3BP1, GAPDH, GAS1, GATD3, GATM, GGA1, GINS2, GINS4, GLCCI1, GLCE, GLUL, GNAI2, GNAS, GOLGA8A, GOLGA8B, GPC1, GPR27, GRIA1, GSE1, H1-0, H1-10, H2AX, H3-3A, HACD3, HDAC2, HELLS, HES1, HES4, HES5, HES6, HEY1, HGSNAT, HIBCH, HMGA2, HMGB1, HMGCS1, HMGN1, HMGN2, HMGN3, HNRNPA2B1, HNRNPAB, HNRNPD, HNRNPF, HNRNPH1, HNRNPH3, HNRNPK, HNRNPM, HSP90AA1, ID4, IDH2, IFI44, IFI44L, IGDCC3, IGFBP2, ILF3, INTU, IPO9, IVNS1ABP, JAKMIP2, JPT1, KAZN, KCNG1, KCNQ3, KDM1A, KHDRBS1, KIAA1217, KIAA1328, KIF21A, KLHL23, LAPTM4B, LBR, LDOC1, LEF1, LFNG, LHX2, LIX1, LMNB1, LRRC17, LRRC3B, LTBP4, LUC7L3, MACIR, MACROH2A1, MACROH2A2, MAGED2, MAGI1, MAP4K4, MARCHF6, MARCHF9, MARCKS, MARCKSL1, MAT2A, MAZ, MCM4, MCM5, MCM6, MCM7, MDK, MDM4, MEGF10, MEIS2, MESD, MEX3A, MEX3D, MFAP2, MGST3, MID1, MLH3, MMS22L, MPDZ, MPHOSPH9, MPPED2, MSI1, MSMO1, MT-ATP6, MT-CO1, MTG1, MTRFR, MYCN, NASP, NAV1, NCAM1, NCBP3, NCKAP5, NDN, NDUFC2, NEDD4L, NFIA, NFIB, NFIX, NHLRC3, NME1, NONO, NPDC1, NR2F1, NRARP, NREP, NSG1, NT5C, NTRK3, NUCLEOLIN, NUP107, ODC1, OGFRL1, OLFM3, P2RX3, PABPN1, PARP1, PAX6, PBX1, PCNX4, PCSK9, PDIA3, PDIA6, PEG3, PGAM1, PGK1, PHACTR1, PHF14, PHGDH, PHIP, PKD2, PKIB, PKM, PLCB1, PLCH1, PLP1, PLPPR3, PNISR, PNN, PNPLA3, PODXL2, POGZ, POLD2, POLE4, POLR2J3, POU2F1, POU3F1, POU3F4, PPA1, PPP1R17, PRKCB, PRKDC, PRRT2, PSIP1, PTBP2, PTMA, PTPRZ1, PUF60, PUS7L, PXDN, RAB11FIP2, RALGAPA2, RANBP17, RASGRP1, RBBP4, RBFA, RBM4, RBM41, RHOBTB3, RNASEH2B, RNF130, ROCK2, RPN2, RPS18, RPS4Y1, RSBN1L, RSF1, RYK, SAXO6, SBF2, SCG5, SEMA5A, SEPTIN11, SERBP1, SF1, SFPQ, SFRP1, SFRP2, SFXN5, SH3BGRL, SHISA2, SLC25A37, SLCO5A1, SLF1, SLITRK5, SMARCA4, SMARCC1, SNRPB, SNRPD1, SOX11, SOX12, SOX2, SOX21, SOX3, SOX5, SPCS2, SQLE, SREK1, SRGAP1, SRGAP3, SRRM1, SRRM2, SRSF1, SRSF10, SRSF2, SRSF3, SRSF7, SSRP1, STMN1, SYNCRIP, SYNE2, SYT6, TARBP1, TCF4, TCF7L1, TEAD2, TFAP2C, THY1, TM7SF2, TMEM132A, TMEM163, TMEM80, TMPO, TMSB15A, TOP2B, TOX3, TPM1, TRDMT1, TRIM28, TRIM44, TRMT9B, TSEN2, TSHZ2, TSPAN18, TSPAN3, TTC14, TTC19, TTR, TTYH1, TUBA1A, TUBA1B, TUBB3, TUSC1, U2AF1, U2SURP, UNG, UTY, VCAN, VEPH1, VIM, VOPP1, VPS28, VPS36, WDR54, WSB1, XRCC2, XRRA1, YTHDF2, YWHAQ, ZDHHC21, ZFAND5, ZFP36L1, ZIM2, ZKSCAN1, ZNF22, ZNF300, ZNF326, ZNF528, ZNF609, ZNF667, ZNF677, ZNF704, ZNF714, ZNF736, ZNF737, ZNF83, ZNF835, ZNF880, ZNF883, ZNF891, ZSCAN18

Column: 41467_2025_62187_MOESM4_ESM.xlsx-Early-RG-Down_in_patient
Genes (123): AFF4, AKAP12, AKAP6, ANXA2, APC, ARF1, ARF4, ARVCF, ASCC3, ATAD3C, ATP6AP2, BBC3, BCAN, BNIP3, BTG2, BTG3, CALU, CARMIL1, CDC42, CDKN1A, CLU, COL2A1, COMT, CTSF, CXorf38, DDB2, DDIT3, DDIT4, DDX24, DGCR8, EIF1, EMX2, ETV1, ETV5, FAM184B, GADD45A, GAP43, GAS6, GOLGB1, GP1BB, GPM6B, GPR171, H1-2, H1-4, H4C3, HAP1, HSD17B7, HSP90B1, HSPA1A, HSPA4L, HSPA5, IER2, ITM2C, KIF1A, KIF5C, KLF6, KPNA1, LIFR, LY6H, MAP2, MED10, MRPL40, MT3, NBPF19, NDFIP1, NNAT, NRG1, P4HA1, PDLIM3, PHLDA1, PHLDA3, PJA2, PLAT, PLCG2, PPM1K, PTAR1, PTN, RAB6A, RANBP1, RNMT, RPS27, RPS27L, RRM2B, RTN4R, SARAF, SAT1, SDK2, SEC31A, SEC61G, SEC62, SELENOS, SHC3, SIRAL2, SLC16A1, SLC16A3, SLC1A3, SLC25A1, SLC2A1, SLC2A3, SNCG, SON, SRP54, SSR1, STMN4, SYT1, TAGLN2, TCEA1, TCIM, THAP7, TMEM121, TMEM47, TNFRSF10B, TOB1, TUBB2A, USP11, VEGFA, YIF1A, ZCCHC17, ZDHHC8, ZMAT3, ZNF248, ZNF37A, ZNF562

Column: 41467_2025_62187_MOESM4_ESM.xlsx-cyc-IPC-Up_in_patient
Genes (19): AMBN, CADM1, DDX3Y, HES4, LHX2, NR2F1, PKIB, POLR2D, PPA1, PUF60, RPS27, RPS29, RPS4Y1, SFRP1, TCF7L1, TMSB4X, TOP2A, TSPYL1, ZNF880

Column: 41467_2025_62187_MOESM4_ESM.xlsx-cyc-IPC-Down_in_patient
Genes (15): CYCS, DGCR6L, DYNLRB1, EEF1A1, IGFBPL1, MRPL40, NNAT, PCSK1N, PET100, PI4KA, RANBP1, SLC25A1, TERF2IP, THAP7, UFD1

Column: 41467_2025_62187_MOESM4_ESM.xlsx-IPC-nEN-Up_in_patient
Genes (321): ABRACL, ACAT2, ACTB, ACTG1, ADGRA3, ADGRG1, ADNP, AFDN, AMH, AMOTL2, ANKRD44, ANP32A, ARHGAP21, ARHGEF10, ARHGEF26, ARL4D, ASAP2, ATOH7, ATP11C, ATP2B2, ATP2B4, AUTS2, B3GAT1, BAZ1A, BCHE, BICD1, BOD1L1, BRD1, BTBD17, C1orf115, CA12, CACNA1G, CADPS, CALCOCO1, CALD1, CCDC88A, CCNY, CD24, CDH4, CDK18, CDKN1C, CELF5, CELSR2, CFAP298, CHD7, CHST11, CHST8, CNTN2, COL6A1, COL9A3, CORO2B, CRABP1, CREG2, CRMP1, CSNK1E, CTTNBP2, CUL1, DCC, DCHS1, DDAH2, DDR1, DLG1, DLK1, DLL1, DLL3, DNAJA1, DOK5, DPP6, EBF2, EFS, ELAVL4, EMC10, EMX1, ENC1, EPHA5, EPHB2, ESR2, EWSR1, EYA2, EZR, FADS1, FAM110A, FAM149A, FAM171A2, FAM89B, FAT4, FBLN1, FDFT1, FHL1, FJX1, FNDC5, FOXG1, FUS, FYN, GAA, GADD45A, GADD45G, GALNT14, GAS1, GDI2, GLRX, GNAI2, GNAS, GNG5, GOLGA8A, GOLGA8B, GPC2, GREM2, GSE1, H1-0, H3-3A, HES4, HES6, HMGB1, HMGN2, HNRNPU, HPCAL1, HUNK, IAH1, IAPP, ID2, IER5, IER5L, IGDCC3, IGFBP2, IGFBPL1, IGSF21, INPPL1, INSM1, JARID2, JUND, KAT6B, KCNQ2, KCNQ3, KHDRBS3, KIAA0930, KIF12, KIF19, KIF5B, KLF13, KLF7, KLHDC8A, KLHL35, LAMC1, LDOC1, LEPROT, LGALS3BP, LHX2, LMO4, LTBP4, MAGI1, MAP4K4, MARCKS, MBD2, MEX3A, MFAP4, MFNG, MGST3, MIB1, MID1, MIDN, MLH3, MMADHC, MPHOSPH9, MTMR4, MTMR9, MYO6, MYT1, NAP1L1, NASP, NAV1, NCAM1, NCAN, NDUFB8, NEK9, NELFCD, NELL2, NEUROD1, NEUROD2, NEUROD6, NEUROG2, NFIA, NFIB, NFIC, NHLH1, NHSL1, NIPBL, NNAT, NPTX1, NPTX2, NR2F1, NSG1, NUDT3, NUP160, NXPH4, NYAP2, OCIAD2, ODC1, OFD1, OGA, OLFM1, P2RX3, PCDH9, PCDHA10, PDIA6, PEG3, PGAP1, PGK1, PHC2, PHF14, PHGDH, PHLDA1, PKIB, PLEKHA5, PLEKHG4B, PLPPR3, PODXL2, PPP1R17, PRDX1, PRKDC, PSMD14, PTMA, PTPA, PTPRZ1, RASGRP1, RB1CC1, RBFA, RBFOX3, RBP1, RCOR2, REM2, RGMB, RGS12, RHOBTB3, RND3, RPL15, RPL7A, RPS14, RPS4Y1, RPS7, SCG5, SCRT2, SECISBP2, SETBP1, SF1, SFPQ, SFRP1, SH3BGRL3, SHB, SHISA6, SINHCAF, SLC3A2, SLCO5A1, SLIT1, SMARCA4, SMARCB1, SORBS2, SOX11, SOX4, SOX5, SPATS2, SPINK5, SQLE, SRGAP3, SRRM4, SRSF2, SRSF3, SSTR2, STMN1, SYNE2, TAC3, TAF7, TAGLN3, TAMALIN, TAX1BP3, TBR1, TCF3, TCF4, TCP10L, TERF1, TLE1, TM7SF2, TMEM132A, TMEM163, TMSB4X, TOP1, TOP2B, TOX3, TP53I11, TPM1, TRAF4, TRAPPC3, TRMT9B, TSPAN14, TSPAN3, TTR, TUBA1A, TUBB3, UCP2, USP9Y, VEZF1, VSTM2B, XRRA1, ZFPM2, ZNF280D, ZNF292, ZNF300, ZNF326, ZNF454, ZNF462, ZNF506, ZNF516, ZNF528, ZNF536, ZNF578, ZNF667, ZNF677, ZNF737, ZNF804A, ZNF880, ZSCAN18

Column: 41467_2025_62187_MOESM4_ESM.xlsx-IPC-nEN-Down_in_patient
Genes (64): AAK1, ARVCF, ATP1B1, ATP6AP2, CALB2, CDC42, COMT, CTSF, DDX18, DGCR2, DGCR8, DPYSL2, EIF2S2, FAM184B, FSTL5, FZD3, GOLGB1, GPM6A, GRIA2, GRIPAP1, GTF2H2, H1-2, H4C3, HDAC8, HLA-B, HSD17B7, INAFM1, KANSL1, LHX9, LZTR1, MGRN1, MPPED2, NAIP, NDFIP1, NICOL1, NOVA1, NRN1, NRP2, NUCKS1, PAK3, PCSK1N, PEG10, PJA2, PLCG2, RANBP1, RPL13, RPS27, RTL10, RTN1, SEC62, SELENOS, SEZ6L2, SIRAL2, SLC25A1, SLC2A3, SLC4A7, SON, TMBIM6, TMEM121, TTC3, UBQLN2, UFD1, ZNF37A, ZNF74

Column: 41467_2025_62187_MOESM4_ESM.xlsx-nEN-early-Up_in_patient
Genes (49): BCHE, BOD1L1, CAMK1D, CHST8, CRABP1, CSAD, CTXN1, DDX3Y, DPP6, EFS, ENC1, FAM43A, GABRA2, GOLGA8B, H1-0, HMGN2, HNRNPF, HPCAL1, IAH1, JUND, KCNB2, LHX2, LMO4, MAP3K13, MYO6, NNAT, NR2F1, PEG3, PGK1, PKIB, PRKDC, PSMG3, RBFA, RPL34, RPS4Y1, SHISA6, SORBS2, SOX4, SRRM4, SSTR2, TTR, USP9Y, VEZF1, VEZT, XRRA1, ZNF667, ZNF677, ZNF835, ZNF880

Column: 41467_2025_62187_MOESM4_ESM.xlsx-nEN-early-Down_in_patient
Genes (43): AP1S2, ATP5IF1, ATP5MJ, ATP6AP2, BLTP1, CAMK2N1, CCZ1B, COMT, DCX, EIF5B, FABP7, FAM184B, GP1BB, GPM6A, GPM6B, GRIPAP1, H1-2, H4C3, HMX1, LMO3, LNX1, LY6H, MT-CO1, NDUFS5, PCDH8, PI4KA, POU3F2, RANBP1, RNPS1, ROBO1, RPL37A, RPLP1, RPS27, RTN4R, SLC25A1, SMC1A, SNAP29, STK17A, TIMM17B, TMEM97, TRMT2A, ZNF248, ZNF431

Column: 41467_2025_62187_MOESM4_ESM.xlsx-EN-up_in_patient
Genes (215): ACAP3, ACAT2, ADAM17, ADARB1, ADGRL3, ANKRD11, ANKRD26, ARHGAP21, ARHGEF10, ARL17A, ARL6IP5, ASPH, ATXN2, AUTS2, BAZ1A, BCHE, BOD1L1, BRD1, CACNG2, CACYBP, CADM2, CAMK2D, CCDC14, CCDC66, CD46, CDH4, CDKN1C, CHD5, CHL1, CHST8, CKB, CNTN4, CNTNAP2, COL9A2, CRABP1, CSAD, CSPP1, CTBP2, DLK1, DNAJA1, DPP6, DUS1L, EBF2, EBF3, EDIL3, EEF1A1, EFNB2, EFS, EMC10, EPHA4, ETFB, FADS1, FAM219B, FAM43A, FAM50A, FEZF1, FILIP1L, FJX1, FKBP4, FOS, FSIP2, FSTL5, GABRA2, GABRG1, GABRG3, GADD45G, GNAS, GOLGA8A, GOLGA8B, GPR37, GREM2, GSE1, H1-0, H1-3, H2AZ1, H3-3A, H3-3B, HACD3, HES4, HLA-DQB1, HMGN2, HNRNPA2B1, HNRNPDL, HSP90AA1, IAH1, IARS1, ID1, ID3, IFI44, IGDCC3, IGFBP2, IRF9, JPT1, JUN, JUND, KDM1A, KIF5B, KMT2A, KMT2B, LHX2, LINGO2, LMO4, LRRC26, LTBP4, LUC7L3, MAFB, MAP3K13, MAP4K4, MAZ, MGAT4C, MID1, MLH3, MPHOSPH9, MRPL42, MTMR4, MTRFR, MVD, MYO6, NCAM2, NCKAP5, NDST3, NFASC, NFIA, NHLH2, NOL4, NPTX2, NPY, NR2F1, NRDC, NSG1, NSRP1, NTRK3, NTS, OCIAD2, PAICS, PALMD, PCDH9, PCDHGA10, PCP4, PDS5B, PEG3, PGAP1, PGK1, PHF14, PHGDH, PKIB, PPFIA2, PPP3CA, PRKDC, PSMG3, PTTG1IP, QPRT, RAB34, RALYL, RBM6, RIC3, ROCK1, RPL14, RPL18A, RPL28, RPS3A, RPS4Y1, RSPO3, SCAMP4, SCG5, SDK1, SECISBP2, SEMA6A, SFPQ, SHISA6, SLC4A8, SLF1, SLITRK5, SMC3, SORCS3, SOX4, SPINK5, SRRM4, SRSF2, SRSF3, SSTR2, TARBP1, TCEAL6, TCF4, THUMPD3, TLE1, TMEM59, TMEM80, TNS2, TP73, TPT1, TRIM28, TSPAN3, TTR, USP9Y, XRRA1, YIF1A, ZFPM2, ZIM2, ZMYM2, ZNF208, ZNF280D, ZNF300, ZNF471, ZNF506, ZNF518A, ZNF528, ZNF578, ZNF667, ZNF677, ZNF717, ZNF737, ZNF75A, ZNF880, ZNF883

Column: 41467_2025_62187_MOESM4_ESM.xlsx-EN-Down_in_patient
Genes (165): AAK1, ADAMTS7, AFDN, AHI1, AJAP1, ANK3, AP1S2, ARL6IP1, ATP6AP1, ATP6AP2, ATP6V0A1, BCLAF3, BHLHE22, BSG, CALR, CALY, CD200, CELF5, CLK4, COL19A1, COMT, CTSF, CWF19L2, CXXC4, DCDC1, DDIT4, DDX18, DDX24, DGCR6, DGCR8, DLX1, DLX5, DLX6, DMD, DST, DYNC1H1, DYNC1LI2, EFNB1, EIF1AX, EIF2S3, ERBB4, FABP7, FAM133A, FAM184B, FAT1, FTL, FZD3, GAD2, GK, GOLGB1, GPM6A, GPM6B, GRIA2, GRIA4, GRIPAP1, GTF2H2, H2BC15, H4C3, HDAC8, HERC2, HLA-C, HMX1, HSD17B7, ID4, IDO1, IGSF1, INAFM1, INTU, ITM2B, KANSL1, KDM5C, KHDRBS3, KIFAP3, LAPTM4A, LHX9, LRCH2, LY6H, LZTR1, MARCHF6, MEIS2, METAP2, MGRN1, MT-CO1, MYOM2, NAIP, NAP1L3, NDFIP1, NOVA1, NRP2, NRXN2, NSD3, NTM, NXPH1, ONECUT2, PAK3, PBX3, PCDH10, PEG10, PHIP, PI4KA, PIN4, PJA1, PLCG2, POLR2J3, POTEF, PPFIBP1, PPIG, PRDX4, PRKX, QPCT, RANBP1, RBBP7, RBFOX2, RBM39, RFTN1, RNF145, RNF24, RNMT, RPS4X, RTL10, RTN4, RTN4R, SAT1, SCARB2, SCN1A, SCN9A, SEC62, SEZ6L2, SIRAL2, SLC15A4, SLC16A2, SLC25A1, SLC2A3, SLC32A1, SLC39A10, SON, SP140L, SPATA33, SPOCK2, SPOCK3, SYAP1, SYNPR, SYT10, TAFA5, TCHH, THAP7, TLL1, TMEFF1, TMEM121, TMEM97, TNRC6B, TSPAN7, TXNDC16, UBA1, UBE2G2, UPF2, USP11, USP9X, ZNF37A, ZNF431, ZNF562, ZNF608, ZNF738, ZNF74, ZRANB2

Column: 41467_2025_62187_MOESM4_ESM.xlsx-Late-RG-Up_in_patient
Genes (45): BOD1L1, BST2, C5orf15, CADPS, CAT, CCDC152, CCN2, CCND1, COL4A6, COL9A1, FHL1, FSTL5, GOLGA8A, GOLGA8B, ID1, ID3, IFI6, LRRC4C, NCKAP5, NR2F1, NSG1, PEG3, PGK1, PKIB, PLAGL1, PLEKHA5, POU3F4, PRKDC, RNF26, RPL15, RRP7A, RSPO3, SFRP2, SPINT2, TPBG, TSHZ2, TTR, TUSC1, WLS, XRRA1, ZIC2, ZNF528, ZNF667, ZNF677, ZNF880

Column: 41467_2025_62187_MOESM4_ESM.xlsx-Late-RG-Down_in_patient
Genes (40): AKAP12, APC, ARC, ARVCF, BCAN, CARHSP1, CDC42, COMT, CTSF, FAM184B, GP1BB, H1-2, H2BC21, H4C3, HDAC8, JUND, LRRC10B, MED15, MRPL40, PIN4, POTEF, PRKAG2, PTN, RAB1A, RANBP1, RPS27, RTN4R, SAT1, SIRAL2, SLC1A3, SLC2A3, STMN2, THAP7, TMEM121, TRMT2A, TUBB2A, TUBB6, ZDBF2, ZNF248, ZNF37A

Column: 41467_2025_62187_MOESM4_ESM.xlsx-MGE-RG-up_in_patient
Genes (145): ACADM, ACAT2, ACTB, ACTG1, AMBN, BASP1, BCL11A, BEX3, BEX4, BST2, BYSL, CADM1, CALD1, CCT5, CDCA7, CDIN1, CDO1, CENPV, CFL1, CHAF1A, CHL1, CHRDL1, CKB, CLIC1, CNTFR, COL9A3, CPNE1, CRBN, DEK, DNPH1, EFNB1, EFS, EMX1, ESD, FABP7, FBLN1, FDPS, FERMT2, FGFBP3, FHL1, FOXG1, FUS, FXYD6, FZD2, GAPDH, GAS1, GATM, GCSH, GGCT, GINS2, GNAI2, GPC1, GTF2H5, GUSB, HACD3, HELLS, HES5, HEY1, HMGB1, HNRNPA2B1, HNRNPD, HNRNPM, ID4, IFI44, IFI44L, IFI6, IGLON5, IL11RA, IRF9, LHX2, LIX1, LRRC17, LRRC3B, LTBP4, MAP1B, MARCKS, MCM5, MDK, MEIS2, MGST3, MID1, MMS22L, MPPED2, MYO10, NAAA, NASP, NCAM1, NDN, NDUFA13, NDUFC2, NEDD4L, NFIA, NFIB, NIT2, NSG1, OLFM3, PCLAF, PEG3, PHF14, PHF6, PKIB, PLP1, PLPPR3, PLSCR1, PODXL2, POU3F3, PRKCB, PRKDC, PSD3, PSMG4, PTMS, PTPRN2, PTPRZ1, QKI, RAB28, RAN, RHOBTB3, RPL3, RPL7A, RPS6KA6, RRP7A, SEMA5A, SFRP1, SOX2, SRGAP3, SRSF2, ST8SIA1, STMN1, SYNE2, TBCB, TCF4, TMEM158, TMEM218, TMSB15A, TOX3, TSPAN5, TTYH1, TUBA1A, TUBB2B, TUBB3, VCAN, VIM, YWHAQ, ZNF428, ZNF667

Column: 41467_2025_62187_MOESM4_ESM.xlsx-MGE-RG-Down_in_patient
Genes (68): AHI1, ALKBH5, AMD1, ARF4, ATP5MK, CALU, CD9, CDKN1A, CHD1, CLK1, COMT, CRKL, DAD1, DDIT3, DNAJC3, EIF1, FAM184B, FNIP1, FTL, GATAD1, GOLGA2, GOLGA4, GOLGB1, GOLT1B, GTF2F1, H2BC15, HDLBP, HERPUD1, HSPA5, INSIG2, IRS2, KIF1A, MED10, MLF1, MXD1, NDEL1, NECAP1, NKAP, PIM3, PJA2, PNPLA8, POFUT2, PPIL3, RANBP1, RNMT, RPL13, RPS21, RTN4R, SEC61G, SEC62, SELENOM, SELENOS, SIKE1, SIRAL2, SLC2A3, SPTY2D1, SRPRA, STC2, SURF4, TFRC, THAP7, TMEM263, TOMM20, TRMT2A, UFM1, UPF2, USP36, ZNF248

Column: 41467_2025_62187_MOESM4_ESM.xlsx-MGE-RG-IPC-DIV-up_in_patient
Genes (18): ACAT2, CENPV, DBI, DPYSL3, FABP5, FGFBP3, H2AZ1, HES6, HMGB1, IDH2, MACF1, MAD2L2, POLD2, POU3F3, PTPRZ1, RBBP4, SFRP1, TUBA1A

Column: 41467_2025_62187_MOESM4_ESM.xlsx-IN-CTX-Up_in_patient
Genes (5): BEX4, LDOC1, RBP1, RPS20, TTR

Column: 41467_2025_62187_MOESM4_ESM.xlsx-IN-STR-Up_in_patient
Genes (81): AIFM1, ANAPC16, APLP1, ASXL1, BEX2, BEX3, BEX4, BTG1, CCSER1, CHL1, CNTN4, COL6A2, CRABP1, CXADR, DPP6, ECEL1, EEF1A2, EGR3, ENO1, ETFB, FAM107B, FHL1, FOXP4, GABRA2, GAD1, GAPDH, GOLGA8B, GPI, GRIA3, HM13, IAPP, IGFBP2, KIF3B, KMT5C, LDOC1, MAGI2, MXI1, NEDD4L, NNAT, NRGN, ODC1, OFD1, OLFM1, PABPC5, PCDHGB6, PDRG1, PEG3, PGK1, PHF6, PIK3R1, PKIB, PKM, PLAGL1, RBFOX1, RBM41, RBMX, RPL15, RPS4X, SHISA6, SIX3, SLC2A4RG, SLC35E2B, SMARCA1, SOX11, SOX4, SOX9, TBL1X, TCEAL3, TCEAL8, TP73, TPI1, TSC22D3, TTR, TXNIP, VAMP2, YWHAQ, ZDHHC9, ZFHX4, ZFP14, ZNF667, ZNF677

Column: 41467_2025_62187_MOESM4_ESM.xlsx-IN-STR-Down_in_patient
Genes (157): AAK1, AHI1, AKAP11, AKAP12, ANKRD36C, APC, ARHGEF9, ARPC5L, ARPP21, ARX, ASRGL1, ATP1B3, B2M, BRINP1, CALB2, CCNH, CCZ1B, CELF4, CELF6, CENPT, CEP128, CHCHD2, CHML, CHORDC1, CHRNB1, CHST2, CITED1, CLSTN1, CMC2, CPSF6, CREBZF, CXorf38, CYP51A1, DGCR8, DHX29, DNAJA1, DYNC1I1, DYNLT1, EPHA7, ETV1, FBXW2, FIGNL1, GABBR2, GAD2, GNAS, GNB1L, GNG4, GOLGB1, GP1BB, GRIA2, GRID2, GRIN2B, GRIPAP1, GTF2F1, GUCY1B1, H1-2, H1-4, H2AC15, H2AC6, H2BC15, H2BC5, HAGH, HMGCR, HMGCS1, HSD17B7, IDI1, KCNIP4, KIAA0408, KIF1A, KLHL29, KPNA3, LDAF1, LMO7, LPGAT1, LRPPRC, LRSAM1, LZTR1, MAX, MDGA2, MDH1, MED15, MEIS2, MSMO1, MT-ATP6, MT-CO2, MT-ND2, MT-ND3, MTSS1, MYC, MYOM2, N4BP2L2, NBDY, NETO2, NKAIN2, NRIP1, NRP2, NRXN2, NTRK3, NXPH1, OTUD5, PAX6, PBX3, PCDHA12, PI4KA, PIN4, PJA2, PKP4, POTEF, PRP4K, RALYL, RANBP1, RASGEF1A, RASGRP2, RFC1, RNF8, ROBO1, ROBO2, RTL5, SCD, SCG5, SCGN, SHC3, SIRAL2, SMC1A, SNTG1, SP8, SPIRE1, SPOCK3, SQLE, STXBP1, SYF2, SYNPR, SYT6, TCEAL4, TCF4, TCHH, TIAL1, TIAM2, TIMM17B, TMEM121, TMEM128, TMEM97, TOPBP1, TSPAN7, TSPYL2, UBE2B, UFM1, UQCC4, ZDBF2, ZDHHC17, ZNF248, ZNF37A, ZNF439, ZNF441, ZNF559, ZNF562, ZNF608
